Gene lists read by software from the paper's tables and supplementary files (Rummagene). Names were converted to human gene symbols, whatever the organism studied; row order is not kept.

Genes (382): TJP1, GSC, AQP1, AGL, PDLIM4, ALPK2, PARD3B, TNNI1, MARCO, PRCC, LAMA3, GALNT1, MED13L, MYOM1, HSPA4, STC2, EIF4A2, AIF1L, LMOD1, MMUT, PDS5B, APOBEC2, CPSF2, CORIN, EGLN3, ZNF385B, SNX20, TRIM63, CXXC5, ARID5B, MYOF, SHOX, EPHB1, MYL1, ADPRHL1, ADAMTSL3, ABCA1, CLCN5, ACTC1, KMT2E, CHRNA1, LMBRD1, RTEL1, PCDH10, UNCX, MYOM2, KIF26B, NABP1, TNNC2, LDB3, RABGGTB, ANO1, ADGRB1, TLE1, POP1, THBS2, MYF6, OPCML, SLC45A4, TRAPPC12, DCN, NR2F2, RBM24, CAPRIN2, NEXN, AVPR2, ADRA2C, CSRNP1, PTPRJ, POPDC2, SLC4A11, MYL2, CBLL1, VPS13A, CNTFR, CCDC141, HIPK2, MXRA5, EPGN, MLANA, CCDC18, OPTC, ADGRL2, ZFC3H1, LGI2, IFT88, PIK3R4, GJD4, SLC25A21, ETV4, ZIC3, RARB, LMOD2, SH3BP2, TLR7, HLX, GOLGB1, ACVR2B, PDLIM3, ALCAM, TSHZ3, BICC1, PDS5A, DHRS12, MAGI1, RBM12B, CBFA2T2, EBF1, DIP2C, PLOD2, MYLK4, ZNF628, SETX, TRIO, KCTD12, NRAP, ACADS, PSMG1, HPGDS, NACAD, SFRP1, SEC14L1, ZBTB35, INSIG1, HPGD, MATN3, KLF11, DIP2B, AR, DAB2, EED, RGCC, OBSCN, C1S, FNDC7, GPR37, KLHL31, MYOM3, ZNF302, RBM6, GALNT10, TNNT2, RSPO2, KCNQ1, GTF2H1, CHRND, PKN3, SYNPO2L, PLEKHH1, ADGRL3, CYP7B1, MYOD1, PCDH17, GSTO1, GPR146, HMGCR, SAXO6, USP13, ROBO1, PITX1, RFX2, HOXC12, ZNF503, MSTN, ATP10D, SLF2, ESR1, NFASC, OGA, OPRM1, EMX2, TXNDC16, TYRP1, LYPD6B, MUSK, LMX1B, ACTA1, TMEM131L, MYOZ2, MYBPC3, PALMD, SHOX2, CHRM3, SFMBT1, RFTN2, SYDE2, HSPA8, PROSER1, CDC45, NHS, TMC3, SIM2, DCT, MYH14, ASB12, WT1, MYF5, FOXD1, PTGS1, ARHGAP31, SH3BGR, USF3, ZNF687, MEIS1, ARHGEF11, C10orf71, ALPK3, CRPPA, NFYA, TNNC1, PIGM, VIP, SH3PXD2B, FLRT2, CBX4, HTR2C, LUC7L3, FBXL22, COL21A1, PANK2, WWP1, CYP1B1, PIK3R1, MYOG, PHKA1, ANGPTL4, SNAI1, ARSJ, DHRS7C, RPS6KA2, AREL1, DMRT2, TBXT, GATA2, TRERF1, DNAJB5, GPC1, MAOB, JARID2, TAFA4, CDS1, PMEL, CXCL12, RGS3, HPS3, MXD4, MEOX2, SERPINH1, EN1, ZNF821, NEB, PEAR1, FAM149A, AKAP12, IGFBP2, UACA, XIRP1, RBM15B, SOCS5, EIF2AK3, HSPA13, TTN, URB1, HSP90AA1, TPPP, PTPN21, POLR1A, DOK7, SPON2, R3HDML, PYGO1, FNDC5, ABCC9, ANKRD22, FGF12, FRMPD4, CHD7, MAVS, UCKL1, NRP2, GALNT17, MB, ADD3, MAML2, CLK1, PLPP3, PPM1K, TDRD9, SCN5A, CACNA1S, ARRDC4, FHL1, NCOA3, EEF2K, PRICKLE1, PTPRM, ANKRD1, HECTD2, TMTC1, HMX1, SLC12A9, CALN1, LMOD3, LCP1, ADAM12, PRKCQ, TMEM26, RFLNA, PLPP4, SDC3, FAM107B, EFEMP1, TPM1, PKD2L2, TMEM67, APAF1, SNED1, XPO1, NCOR2, MAST2, LMNB1, TRPM1, ADAT1, TMOD3, CTSK, FSTL3, RBMX, CASQ2, FGL1, LMO7, VEGFD, SERPINF2, BATF3, DHRS3, LHX6, CPXM2, RBM5, LBH, NRROS, MYBPC1, NR0B1, TRIM55, CDK11B, ZIC1, RERG, CDC34, MYPN, SGCA, SHROOM2, LAMA2, IRAG2, FGF10, HEATR5B, LUZP2, SUN1, CACNA1H, ABCC8, SDC1, LONP2, TNC, PAMR1, DTX3L, AUTS2, ZNF106, BCL6, FDFT1, DHCR24, TCF21, VCAN, OSR1, SYNGR3, OLFML1, CHRDL1, APOH, ARID1B, ACTN2, FZD8, JMJD6, JCAD, HOXB13, IL17RD, TMEM200C
Column: mmc4.xlsx-FPKM_of_DEGs-Unnamed_1
Caption: Supplementary Table S3Expression values of DEGs and their functional annotations

Genes (191): PCIF1, CDK8, ZNF318, EIF1, MTMR8, PTPRJ, NRP2, SCAF4, TSHZ3, MBIP, FBN1, TRAF3IP2, NUFIP1, CRPPA, EP300, CNTFR, BCOR, PRNP, DEDD, PCF11, CDK13, FAM107B, OSR1, LYPD6B, POFUT1, TBC1D22A, GTF2B, JMJD1C, SETD2, SLC12A9, USP3, SENP2, CBLL1, MED15, SH3BP2, SKP1, AXIN2, CBFA2T2, CACNA1H, AGO3, NOTCH2, RIN3, GPR146, CHRDL1, DIP2C, TRA2B, APBB1IP, ACVR2A, EIF1B, CAND1, RPTOR, NR2F2, RNF126, GNAI1, ACOT13, TPD52, PM20D2, WBP11, PARP12, ARID1B, NHS, BORCS6, CCNK, RAB20, UBE2J2, SAP130, ARID5B, MPRIP, MED13, WDR33, CDK12, PROSER1, TMC3, TMOD3, ROBO1, LHX6, DOCK1, PHACTR2, NCOR2, RGL1, BIRC2, ARHGEF11, ARHGEF7, ZNF503, TAFA4, RNF6, KIAA1217, MRTFA, CELSR1, MAML2, TCEA2, MCM4, PCNX1, MED13L, WWP1, UTRN, MMADHC, CDCA7L, RUNDC1, SPPL3, WDR44, PLPP3, ETV4, ADAM12, DHRS3, TOMM70, PTK7, LATS1, PLCG1, HIVEP1, ZNF628, VPS26A, ADD3, DUSP12, AUTS2, OSBPL5, OGA, RBM15B, PTPRM, BRF1, PCDH10, PTGS1, CYP7B1, GATA2, DDX6, DDX3X, KIF26B, MAP3K7, TNRC18, TRIO, OGFOD1, GALNT1, SP4, ANKRD17, ADGRL2, PGRMC2, CPSF6, TCF21, MAST2, CLCN5, ALCAM, EPGN, PANK2, RWDD1, GTF2H1, PDE7A, ING3, TLK2, WDR82, ADGRL3, SLIT2, CHRM3, JARID2, MBNL3, KLF11, MEIS1, PPP2R2A, MAPKAPK5, SFRP1, PCTP, PEAR1, ASXL1, TRERF1, MORC2, FGFR1OP2, ARRDC4, CHERP, RHOBTB1, PDLIM4, RARB, LYPD6, GET4, ERLIN2, AR, NCOA1, TAF8, CHAMP1, MORN5, PTPRF, CCM2, KAT7, TRMT44, GSC, ASAP1, KCTD6, GALNT17, ZC3H6, ANKRD11, ZNF687, MNT, TMEM26
Column: mmc5.xlsx-M4_hubs-Table_S4_Hub_genes_of_modules_significantly_correlated_to_rumplessness
Caption: Supplementary Table S4Hub genes of modules significantly correlated to rumplessness

Genes (70): UGP2, TMEM47, ZNF385B, AFF3, SETD7, UAP1L1, PPP1R17, PAX1, TMEM150A, AKR1C1, HIVEP2, SKIL, KCNJ3, FRZB, ST6GAL2, MKX, SUSD5, NETO2, RAB11FIP3, PAPSS1, ZIC4, NRN1, WWP2, ATP10A, MC4R, ELAPOR1, PXYLP1, PHYKPL, CCDC177, UNCX, GRIK1, THBS2, LONRF2, CRISPLD2, COL13A1, PLOD2, PLSCR5, DNAJB6, ERMN, OPRM1, CNMD, ACAN, FOXC2, PAPSS2, PDE4B, FLRT2, KALRN, COL8A2, RGS4, SCHIP1, SOX5, ZIC1, COL8A1, ARSH, COL9A2, COL9A1, CYP1B1, COL9A3, CA8, IQSEC1, ADGRG6, USP6NL, SPAG9, RBPJL, CXXC5, PGM1, HES6, LRRN2, FKBP14, SERAC1
Column: mmc5.xlsx-M5_hubs-Table_S4_Hub_genes_of_modules_significantly_correlated_to_rumplessness
Caption: Supplementary Table S4Hub genes of modules significantly correlated to rumplessness

Genes (65): SHTN1, RD3L, ATP2B2, USH1C, PIK3R5, SH3BP5, PRKCE, NKAIN2, RBFOX1, SMCR8, MBOAT1, MEGF11, SLC25A33, CALM1, SI, FHL2, CTNND2, PTPRE, SYN2, SULF2, SLC35F3, AASDH, HTRA3, TNFRSF21, RPS6KC1, EBF1, ADAMTS7, NACC2, CCDC149, ADA2, PLPP4, ADGRB1, SSTR4, LUZP2, OPCML, TMOD2, CDK14, NACAD, FDFT1, AAK1, LMO1, BRINP1, LCP1, NEURL1, LY6E, SYK, NECAP1, AP1AR, SHROOM2, CORO2B, EBAG9, PCSK2, LGMN, RPS6KA2, CAB39, SCG3, KIF21A, RABGAP1, HMGCR, ZFPM2, RIMS1, SLC30A9, NFASC, GFRA1, NBEA
Column: mmc5.xlsx-M7_hubs-Table_S4_Hub_genes_of_modules_significantly_correlated_to_rumplessness
Caption: Supplementary Table S4Hub genes of modules significantly correlated to rumplessness

Genes (116): AAGAB, NCKAP1, BRD4, ASIC1, CRKL, TMEM131, C5orf24, HOXD8, PRCC, PPP2R5D, CCNI, DCUN1D5, MAP3K3, MIA3, RTN4, SMARCA4, TSPAN13, CTNNBIP1, RAB6A, FYN, SPATS2, SSBP3, NPEPPS, SMG7, RPRD2, SLC9A1, TGFA, RANBP9, WASF1, SEPTIN7, ABCA3, ANKRD13C, RNF10, PSMD6, TUBB, SPEN, CPD, PCDH1, MRPS6, PLXNA1, LRP12, TSC22D1, NRP1, RAB1A, VDAC2, FAF1, IGSF3, RAB2A, PLEKHA8, MT-ND5, TENT5A, SLC9A6, BAIAP2, APP, AKIRIN2, MAP4K4, PIK3C2B, ADGRA2, FNBP1L, ARHGAP35, BTG1, ERI3, FOXO4, PDZD8, RAP1B, PPM1G, ATN1, RAPGEF1, ABR, TNIK, ATG13, PIP4K2B, NSD1, FAM168A, PTPRG, C17orf75, DBN1, RAB10, PIP4K2A, PAPPA2, THOC7, SCAF8, LDB1, ANGPTL4, GATAD2B, LARP1, EIF4G2, EIF4G3, ARHGEF12, EPB41L1, CCDC6, CUL3, GNPAT, MAP4, YTHDF1, LEMD2, EFNA5, RERE, PTP4A1, HHEX, CORO1C, RAB5A, NAV1, DCHS1, UBAP2L, WDTC1, FAM20C, MEMO1, GSK3B, GNA11, CAMK2G, RAI1, SRGAP1, YWHAQ, PCDHGC3, FBXO42
Column: mmc5.xlsx-M8_hubs-Table_S4_Hub_genes_of_modules_significantly_correlated_to_rumplessness
Caption: Supplementary Table S4Hub genes of modules significantly correlated to rumplessness

Genes (73): EPS8, TTC39A, SHMT1, NDNF, EDARADD, RAD51, CENPT, ST14, CD93, UVRAG, CLNS1A, CSNK2A1, PRKCH, DENND2B, LAPTM4A, C1QTNF2, CENPC, CGN, UPK1B, MAP3K8, CNBP, ILDR1, SIM1, ETV3, ZMYND11, C6orf52, LRIG2, FRAS1, GLIPR2, TFAP2A, DZIP1, RBM26, COL21A1, CRYBG2, CNDP2, NOP58, ELF1, CSRNP1, KRT8, SLC25A15, UBTD2, UTP23, ADK, SLC75A1, OSR2, TGFBR3, CCNT1, KIF26A, PRRX1, DCP1A, MPZL3, WDR43, SP3, ANKRD13A, WNT5A, CLDN1, PGCKA1, LHX8, USP37, PRPF3, SMPD4, RYBP, TEAD3, FMN1, ANKHD1, NR3C2, MYOCD, EIF4A3, CYP26B1, COL20A1, THRAP3, ARHGEF5, SCEL
Column: mmc5.xlsx-M9_hubs-Table_S4_Hub_genes_of_modules_significantly_correlated_to_rumplessness
Caption: Supplementary Table S4Hub genes of modules significantly correlated to rumplessness

Genes (147): SDC1, VIP, PHKA1, HPS5, MXD4, MTOR, HPGD, SPON2, KLHL11, TNNC1, RABGGTB, MYL1, MYF6, MB, ANKRD1, HSPA5, TMEM129, MYLK4, GTPBP2, SNTB2, RFTN2, ZIC3, EIF4A2, SH3BGR, HSP90AA1, APOBEC2, SERPINH1, POPDC2, HBP1, ACTA1, DCN, XIRP1, GOLGB1, ACTC1, XPO1, LMOD2, MYOM2, KIFC3, DDX17, RBM12B, HSPA8, JMJD6, TSEN54, ALPK3, PHLPP2, MYOG, HOXC12, ZNF821, LMOD3, NFKB2, ACADS, SWT1, TBXT, KLHL31, RASA3, PACSIN2, EN1, MYOD1, HECTD2, DCAF6, RBM6, PDLIM3, CASQ2, PKN3, GJD4, DOK7, TRAPPC12, GALNT10, UACA, ZFC3H1, PPM1K, MYF5, HOMER3, CPXM2, RGS3, PTPN21, DNAJB5, NABP1, RERG, RBM24, SERPINF2, MYL2, FNDC3A, PRKCQ, USP13, DIP2B, AREL1, CDK11B, RBM5, FNDC5, PKD2L2, FXR1, USF3, CACNA1S, OPTC, PHF3, YDJC, CRYAB, ASB12, NEXN, VEGFD, ADPRHL1, MYBPC1, CCDC18, DNAJB2, MEOX2, MYO18B, MYPN, ZNF106, R3HDML, RFLNA, TNNT2, TNNI1, SPAG1, RFX2, LAMA2, LDB3, PLEKHH1, FAM53B, CORIN, MYOM3, KMT2E, NFYA, CAPRIN2, TRDN, TNNC2, DAB2, PUS3, C10orf71, SLC25A21, MYBPC3, SNED1, ZCCHC24, STC2, TPPP, NRAP, SLC4A11, SLC12A4, MYOZ2, ACTN2, LUC7L3, HLX, SFMBT1, AVPR2, PIK3R4, MYH14, CRY2
Column: mmc5.xlsx-M10_hubs-Table_S4_Hub_genes_of_modules_significantly_correlated_to_rumplessness
Caption: Supplementary Table S4Hub genes of modules significantly correlated to rumplessness

Paper: PMC9170765
